Paper: PMC11540382
Source: Rummagene, which extracts columns of genes from supplementary tables. Genes are given as human symbols even where the study used another organism, and not in the table's order.

Column: cmh-2024-0236-Supplementary-Fig-5.pdf-0-Unnamed_0
Genes (5): UBE2S, HK2, PFKL, LDHA, SLC2A1
